Paper: PMC9976415
Gene lists read by software from the paper's tables and supplementary files (Rummagene). Names were converted to human gene symbols, whatever the organism studied; row order is not kept.

Column: 12864_2023_9160_MOESM3_ESM.xlsx-TableS2-S4-Unnamed_1
Caption: control ducks (Fig. 2b). Using thresholds of |log2FC|> 1 (FC, Fold Change), we identified 68**3**  Additional file 3
Genes (7): ADH5, GSTA2, DHRS2, BTN1A1, FASN, FADS1, CYP4F22
